Paper: PMC12289892
Gene lists read by software from the paper's tables and supplementary files (Rummagene). Names were converted to human gene symbols, whatever the organism studied; row order is not kept.

Column: 41598_2025_4835_MOESM1_ESM.docx-0-Antibody
Genes (5): AIF1 CD63 GFAP PTEN TSG101
